Gene lists read by software from the paper's tables and supplementary files (Rummagene). Names were converted to human gene symbols, whatever the organism studied; row order is not kept.

Genes (18): GDI2, ERBIN, BRWD3, PTK2, SLAIN2, ZNF512, SRRM2, CAMK1D, NRDC, SLC22A23, NPAT, FIP1L1, DAAM1, PWWP2A, PPP2R3B, GALNT2, SCAF8, PHKB
Column: etm-21-03-09670.nxml--Host_gene
Caption: collected (Fig. 1F). The top 10 most upregulated and downregulated circRNAs are listed in **Table III**  Top 10 upregulated and downregulated circRNAsPTK2ZNF512TCONS_l2_00012420PWWP2ASCAF8CAMK1DSRRM2PPP2R3BGALNT2SLC22A23NRD1LOC375190ERBB2IPPHKBDAAM1GDI2FIP1L1NPATBRWD3SLAIN2

Paper: PMC7851595
